Paper: PMC9913655
Gene lists read by software from the paper's tables and supplementary files (Rummagene). Names were converted to human gene symbols, whatever the organism studied; row order is not kept.

Column: cancers-15-00667.nxml--Factors
Genes (13): FAS IL6R CCR2 WFDC2 STAT3 MUC16 CXCR3 CD274 CCR6 CCR7 CTLA4 TNFRSF1B CCR4
